Paper: PMC9674923
Source: Rummagene, which extracts columns of genes from supplementary tables. Genes are given as human symbols even where the study used another organism, and not in the table's order.

Column: mmc2.xlsx-Codes_metadata-AD-93
Caption: Supplemental data 2
Genes (7): C12orf57, C2, C3, C4A, C5, C6, C9

Column: mmc2.xlsx-Codes_metadata-AD-74
Caption: Supplemental data 2
Genes (6): ACKR2, CENPX, DIO2, DIO3, MAB21L3, UBA7
